Paper: PMC6127892
Source: Rummagene, which extracts columns of genes from supplementary tables. Genes are given as human symbols even where the study used another organism, and not in the table's order.

Column: EMMM-10-e8428-s004.xlsx-A_-_Vulcano_training_data-Gene_Name
Caption: empirical Bayes method with a linear regression model (Figs 3A and EV2A, and EV3A, **Dataset EV3**)  Dataset EV3  Click here for additional data file
Genes (2487): ANKFY1, DDX41, LRRFIP1, MPRIP, RNPEP, NUDT21, SLC25A1, LARS1, ALCAM, PRPSAP2, SFN, LIMS1, CAST, SF3A1, NEDD8, TMED9, EXOSC3, GDI2, RAP1GDS1, ATL3, OGN, GALNT2, ARCN1, MRPL39, SSBP1, SNRPG, PSMC1, NQO1, GNB2, DDX24, HRG, RPL29, ARHGDIA, STK24, ANPEP, WDR82, ORM1, APP, SNRPD1, EPPK1, FKBP4, ATP6V1A, FBP1, DEK, RPS12, RPS21, PSMC2, SERPINC1, MYH10, PC, CFH, UQCR10, TCP1, HSDL2, BZW2, ALDH6A1, RPL22, SAR1B, ME2, TPM2, EMC7, VTN, POLDIP3, LIG3, AKR1B1, CCT4, BPNT1, SH3GLB1, POLR2B, HNRNPA2B1, IQGAP2, FKBP2, FBL, SYMPK, ATP6V0D1, ERGIC3, CNN2, RBM25, EML4, ARHGDIB, TAP2, RBM17, DDX39A, IPO11, KRT9, HDHD5, NNMT, PSMB5, CYB5R3, MATR3, USP39, TRMT10C, LMO7, LAMA5, OTUB1, FXR1, PTPN1, FLAD1, DDAH2, ARHGAP1, APEX1, NOL6, GOT2, ALDH1B1, LSM2, PIN1, PRPS2, LSM12, FH, TOMM34, TBCD, PSAP, SRC, EMC3, HMGA1, CAP2, EIF3K, KRT6A, STMN1, PGAM1, PSMD13, ATIC, MRI1, HDAC1, TMED4, PGRMC2, EIF4G2, NDUFA10, SNX9, TMEM214, PSMD10, KRT5, MFF, ETF1, AP1M1, TUFM, TGM2, RPS17, LEMD2, COL6A3, PGK1, DDX23, NUP205, PES1, ERLIN1, CHD4, RRBP1, MAT2A, RBM28, ATP5PO, CSE1L, HSPD1, SNAP23, PML, RPS25, PHF6, PCID2, GLO1, P4HA2, ITGA3, SSR4, USP5, KPNA2, NFU1, PPP1R14B, PRKAG1, CD99, SCRIB, MIF, GOLGA2, ARL1, TSFM, CIRBP, TPI1, GLOD4, CAPN1, HADH, PFDN5, PKM, MEAK7, SWAP70, CLPX, MACROD1, SNX6, SCFD1, TCEA1, SUPT16H, RER1, CLIC1, PRPF6, SNX1, H2AZ2, NCAM2, OPA1, SAMM50, RPL13, EGFR, NUDCD2, CCT2, MCTS1, ERP44, PTRH2, HNRNPAB, ERAP1, RPE, HSP90AA1, EMG1, BPNT2, WDR75, CTBP2, PA2G4, ISG15, GSN, HINT2, TRAP1, ZC3H14, ANXA11, MDH2, PPIL1, ENOPH1, EIF2S1, IGF2R, SOD1, DYNC1LI1, GAA, FSCN1, GTPBP4, KRT7, DDX46, RPL18, NEDD8-MDP1, EIF6, LPCAT3, NAA10, PLOD1, GOT1, HMOX2, PXN, RPL23, VPS45, GLRX, FARSA, PAFAH1B2, ECI1, THOC6, BKGD, RPL23A, GOLIM4, PPP2R5D, ALDH16A1, MCM6, SCCPDH, MTX1, GIGYF2, LGALS7, ACO1, FAM114A1, LAMB3, ATP5F1B, SUMO2, PPP3CA, CLTA, UBLCP1, TRIO, TAF15, ATP1B3, NQO2, PELP1, AQR, ERP29, CRK, IPO4, DARS2, PMPCB, MTHFD1L, UFL1, TPSB2, HEATR3, LGALS3, RPS3A, RPS10-NUDT3, DCPS, CDCP1, RAB5A, PDLIM1, NT5C2, ZFPL1, UBA2, SUPT6H, VAPB, GRWD1, PPA2, DCTPP1, TBCE, PCNP, TIAL1, RANBP2, COPS6, ROCK2, AZU1, HCLS1, PPAN, FKBP3, NDUFA13, GEMIN5, LAMTOR1, WASF2, AP3M1, CPD, EPHA2, ATP5PF, PCMT1, CTSB, HNRNPUL1, IFT25, DNAJC2, CYFIP1, PFN2, PCBP2, CLU, SNRPB, FASTKD4, XPO7, SART3, HLA-DRB1, PSMD3, YKT6, ALDOC, LDHA, RAB8B, SNRPD2, TSLIG3B, COXFA4L3, BDH1, EFEMP1, AKR1C3, RPRD1B, CPSF2, PAK2, TUBB8, HBS1L, SGTA, TNFAIP2, PARVA, SMC3, KPNA6, PFKL, TMCO1, ANP32E, UBE2L6, XPNPEP1, SRSF9, NTMT1, BCL2L13, CRTAP, LPP, MRPL13, ANXA4, DNMT1, COX6B1, PPIH, ATP5F1A, ZFR, ISOC2, PRKACA, ACAT1, VPS26A, XRN2, PGAM5, BAG3, TXN, INF2, RBM14, ITGA2, ABHD14A, AFDN, NAP1L4, FLNB, APOA1, CYB5R1, PDCD5, RPAP3, PWP2, LACTB, PAIP1, RAB8A, MYL6, ARHGEF2, PKP3, CA1, RPL15, NDUFS5, CHERP, KGD4, MTDH, PEF1, NUBP2, NUP54, LPCAT1, CBR1, CCT7, RAE1, DHCR24, SEC13, S100A9, XRCC6, FAM107B, FAF2, GGCT, UQCRB, BLVRB, PHB1, SCPEP1, ERMP1, APOB, PPAT, YARS1, PLOD3, RAB6A, LGALS3BP, CYB5A, DDX21, METAP1, PREB, ARPC2, MOB1A, RNPS1, TRIM28, DPYSL2, RRP1B, IPO9, HSD17B11, GMFB, BRI3BP, ANP32B, DNAJC9, PRKCSH, FAHD2A, TKFC, S100A4, EXOSC6, TAGLN, AIMP2, RAD21, RTCA, SERPINB2, ACADVL, SAP18, ACSL4, RPL21, ACTR2, RAB18, PFDN6, COLGALT1, PCBD1, PNKP, GTF3C4, RAB5B, UBE2N, NCSTN, NIBAN2, MAGOHB, COPS2, DNAJC13, CDA, GLRX3, DDX19A, ALDOA, SMARCA5, UTP6, SKP1, SAMHD1, S100P, STX7, METAP2, RPS27, COL12A1, NSUN2, PTCD3, PPP2R2A, ZNRD2, DNAJA3, ACADS, HPX, SEC61A1, UQCRQ, YTHDF3, CRKL, MAPRE1, NCEH1, GNAI1, STAT3, P4HB, TBC1D4, PGP, NOC2L, PSMD6, GRPEL1, RNMT, TMEM33, RAP1B, PSMA5, ARPC5L, COPB2, PTGES2, GRHPR, WDR3, PEA15, LMAN2, FAH, PLAA, COPS7A, TJP1, TUBB4B, H2AC20, DHX29, MCM5, PYGB, ACAT2, TRIM29, AUP1, NCLN, PRMT5, PPP1R2, PHF5A, RPL18A, ITPR3, PMVK, CYP2S1, LRPPRC, MRPS22, BID, EXOSC4, TSNAX, MYO6, HSPG2, RSU1, RAB27A, TTC1, EIF2B2, CAV2, HM13, MTHFD1, ATXN10, EIF1AX, EIF2B5, TRIM25, CYB5B, RRAS, C12orf57, HNRNPD, SEC22B, APOE, DLAT, RCL1, KHDRBS1, CYP4F11, DAZAP1, CHTOP, CORO7, IPO5, FIP1L1, ZMPSTE24, ILF3, SRSF10, SMS, CSTF2, SMCHD1, ALB, RPS20, SF1, SRSF3, CAPNS1, FERMT2, PSME2, SMC2, LACTB2, RPS15, ARPC1A, ITGAV, ARF5, FKBP5, IDH2, MRPL53, GNAI2, LMAN1, NAGK, ACBD3, HNRNPH3, CAPZA2, ABCF2, AASDHPPT, RFC3, SLK, SPATA22, HSPH1, NDUFA12, PSMB3, MCM2, SNU13, DDX56, PSMB7, ARHGEF1, OCIAD2, ITGB4, CCT5, LBR, CNDP2, UAP1, GCA, VBP1, YWHAQ, PURB, MYH14, RPSA, TRIM16, SACM1L, SDCBP, PNPT1, MSH2, NPC1, EIF3J, RPL27A, IARS1, NUP153, GTF3C3, RPL10A, DNPEP, UQCRH, POLR2H, UQCRC2, PDCD10, PSMD1, NDUFS2, ARPC5, DNTTIP2, FDFT1, RAD50, PFKM, CARHSP1, IDI1, BGN, SON, ECI2, SEC11A, MACROH2A1, NOC3L, NDUFB10, ALDH9A1, DHX30, DSG2, CYCS, ASPH, MSN, MYOF, CCAR2, FABP5, STRAP, VAMP8, LUC7L3, GORASP2, GIPC1, TMEM43, GALK1, FHOD1, MGST3, DRG1, EPHX1, TXNDC12, RBM39, MYL12B, IGF2BP2, OSBP, ADRM1, HMGA2, ILF2, LZIC, EPX, RBM3, GDI1, USP7, SRPRA, SLC2A3, DDX5, COPE, YWHAH, SURF4, TMED10, NDRG3, RFC4, MYADM, GALE, EDF1, GNB1, NUP160, PODXL, PSME4, RAB34, RHEB, OGT, SRSF7, CPNE3, EIF4B, SLC25A13, CHMP4B, CYC1, CKB, ELOB, DDAH1, ATP5MF-PTCD1, HMGB1, SLFN5, CALD1, ECPAS, NIBAN1, EIF2A, CPOX, CTNNA2, HPRT1, MCAM, DPP7, NIFK, COX20, NIPSNAP1, RPA2, LSM8, MYG1, STRN, DUSP3, PSIP1, SMARCE1, SPTBN1, HCFC1, CPSF3, CAPZA1, SF3B6, SEL1L, ARL6IP5, NCAPD2, CHLSN, AHNAK, CDC42, BMS1, COPA, SLC3A2, CUTA, HNRNPL, CD14, IQGAP1, TOP2B, NLE1, VCP, SRM, TMX1, SFTPB, BROX, CHCHD3, NAPRT, FMNL1, ITIH1, RBM8A, AAAS, YARS2, SRRM2, TARS1, SMC1A, UBE2L3, ACO2, RAD23A, HLA-DRA, DDX50, OXSR1, SNRPC, DHCR7, CAPZB, RAB35, GLUD1, WDR26, CDC37, H3C1, CD151, RPN2, KRT8, TPP1, ITGA5, NDUFS1, PCNA, SNRPE, EIF4H, RBMX, ABRACL, DNAJC3, SMARCA4, NME1, PALM2AKAP2, SLC1A5, SHMT2, RTN4, PAPSS2, MYO1E, BCAP31, GLS, PSMD2, HEXB, HGS, PDIA6, CNP, PTK2, BOP1, TSPO, UNC45A, PKP1, SPR, ACACA, SELENBP1, UBA1, KHSRP, PPP6R3, YTHDF2, PABPN1, ADD1, EIF3E, ATP5F1C, TUBB, SLC25A22, HUWE1, TPD52L2, STAT6, SFXN3, PUS1, RUVBL2, GTF2F1, PRRC1, KRT18, PTDSS1, CALML3, UBTF, IMPDH2, TBL3, U2AF2, UTP14A, PSMC4, UBR4, CTSG, EIF4A1, NOL3, SRSF1, RPL14, BUB3, PCYOX1, LMNB2, FHL1, PTMA, PSME1, RAB1B, PSMC6, SND1, DYNLL1, CALB2, YWHAZ, RMDN3, RPL7L1, BAX, DPM3, PPA1, STX12, SEC23A, EMILIN1, STX5, CD44, WDR12, SEC23B, AARS1, CARS1, GPX1, MAGT1, PTPN11, CNOT9, SARNP, BLMH, PTRHD1, AP3B1, DHX9, RPA3, FAM50A, PDHB, EIF1, TLN1, NUP210, PRPF3, HADHB, MISP, SNRPA, OLA1, PRXL2A, P3H1, TRIP13, PCCB, AK4, KPNA4, ACTR1B, TXNDC5, XPO5, DDX42, COL18A1, ASCC3, HSD17B10, UBQLN1, PCYT1A, SORD, AHCY, LSS, SYNJ2BP, TST, TJP2, PSMA3, ITGA6, FKBP9, FLNC, EEF1D, PRPF19, SSB, DYNLT1, SOD2, IGF2BP3, PDPR, CPT2, NCKAP1, MARCKSL1, ELOC, AATF, CCDC124, GSTM3, C11orf58, MYO1D, PPP1CA, GSTP1, CES1, H6PD, BTF3L4, DYNC1H1, ME1, PUF60, DENR, SMU1, THBS1, KRT86, ENO2, SRP54, CDK5RAP3, RPL34, DRG2, TOP2A, RPS6, ACIN1, RPL30, SMARCC1, ACP1, PLOD2, KDSR, HPCAL1, TPM1, KPNA3, SEC31A, PRTN3, POFUT1, PDXK, SUMF2, PPP2R1A, AKR7A2, IKBIP, HNRNPC, TXLNA, MMUT, C1QBP, CAPG, MAPK1, PURA, RPL4, SMARCC2, GNPNAT1, APOA4, ERAP2, TCERG1, TEX10, DDX39B, SRSF2, RPL31, H1-5, PDS5A, NUDT19, H4C8, RALA, NAP1L1, NPM3, APEH, LTN1, YWHAG, MTREX, ELAC2, PCBP1, IMPA1, PRELP, MYDGF, FUS, RPS2, RPA1, POLD1, S100A10, LIMCH1, CPNE1, COXFA4, IDH3A, HMGCL, RDX, HK1, UCHL1, NUCKS1, ACOT9, CSTB, POLR1C, DNAJA2, SSR3, PDCD6IP, NUP35, PRDX2, EIF3M, SNRNP70, NSDHL, RPS16, GBF1, NDUFB4, LGALS1, DDX52, USP14, AKR1A1, ARL3, LYPLA1, SRSF6, AKR1C2, NHP2, ARPC3, PNN, VPS35, PSMB6, EIF3I, TMED2, QNG1, TUBB2B, JUP, SFPQ, XPO1, NME1-NME2, RPL13A, PTGES, LAMC1, SART1, NLN, SKIC2, TXNL1, MVD, CKAP4, RALB, DDRGK1, COL4A2, FAU, YWHAB, CIAPIN1, BYSL, CBR3, FLOT1, STT3A, LANCL2, COL14A1, FTL, ETHE1, SNRPD3, SLC16A1, RTN3, UBXN1, SMARCB1, MYBBP1A, GET3, KIF23, RCN3, MCCC2, CD109, RRP12, TSN, AFG3L2, ESYT1, RAB7A, EIF2B4, RPL11, NUP85, POGLUT3, SRP68, CTSZ, LYPLAL1, TUBB3, TUBA1B, NAXE, ABI1, SF3B1, HEBP2, SDHA, GTF3C5, RPN1, NCAPH, PPP6C, HBB, TPT1, RAB32, MT-CO3, PRKAR1A, CLPP, MPO, MRPL9, RPL9, CTTN, PIR, GCLC, WDR1, PSMA7, TPM3, UTP18, CTSD, NELFB, MYO1C, RFC2, CSNK1A1, POLD2, HNRNPH2, RAB11B, DECR1, A2M, TOP1, SSR1, ZNF185, PTBP3, USO1, SEC24C, PTGES3, MACF1, MAP2K1, SUCLA2, AKR1B10, SOAT1, HSPA14, PYCR2, TMPO, EPB41L2, EIF2S2, CLIP1, GSTO1, CD9, ATAD1, MOGS, DAD1, ASS1, MZB1, TMEM165, ANXA3, RPL3, FKBP15, KIF5B, THOP1, PDHX, SERPINB9, MRPL12, MPDU1, DNAJB11, PSMD8, CSNK2A1, RTRAF, KRT15, ESYT2, ANXA7, EIF5B, NT5E, MRPS9, SUGT1, HEXA, PLAUR, NDUFA8, DDX6, BASP1, HNRNPF, NOL9, TM9SF4, CSRP1, ATP1B1, PBDC1, SERBP1, RPS6KA3, PICALM, DIP2B, CTPS1, VTA1, VCAN, COMT, PRKDC, CD81, PPP1R18, ITPA, DDB1, ANXA5, CNOT1, LAS1L, AP1B1, VAMP7, MRPL38, RAB10, EIF4A2, PRPS1, LANCL1, HNRNPLL, ACTR1A, PPP1CB, KTN1, DTD1, SH3GLB2, AGFG1, RAB2A, COPS4, STAMBP, PEX11B, MDC1, DEFA3, SPTLC2, NIP7, RANBP1, ECH1, HMGN2, ATP5ME, MAP4, MRPL11, SERPINB5, COL6A2, OAT, OGDH, POTEE, PROCR, PPP4R3A, DLG1, ASAH1, DNAJC10, DBNL, HIBADH, NFKB2, RCC2, CDV3, DLD, PTMS, UBXN4, TNPO1, STOM, ECHS1, ATP2A2, PSMD11, GOLGB1, SRP14, THRAP3, CHMP4A, VPS51, AKR1C1, CPPED1, SRP9, RO60, C9, MOV10, ENO1, GLRX5, COASY, UGGT1, VDAC3, PALLD, SIGMAR1, NDUFA2, PYM1, IFITM3, RCN2, APOH, DPM1, P4HA1, UBE2I, IDH3G, NRDC, DHX36, BAG6, IST1, IGF2BP1, HSD17B4, NONO, MCU, IFI35, EPN1, BRIX1, PRPF4, MIX23, OGA, HNRNPA3, MRPL4, RPS13, KRR1, DERA, TRIP10, ACADSB, ALDH3A1, MX1, DPYSL3, RPS27L, INTS3, PSPC1, NANS, MAT2B, ERGIC2, AP1G1, RPS5, AP2S1, SEC16A, COL4A1, BTF3, UTRN, MPST, ASNS, RPL28, LNPEP, PLS3, G3BP1, PITPNB, GLG1, ALYREF, GMPPB, COMMD9, AHNAK2, IDH3B, NDUFAB1, MARCKS, SAMD9, SRRT, ZC3H15, PCK2, ARPC4-TTLL3, TPM4, WBP11, IGK, MRPL49, EBP, SEC24D, GAPDH, CFL2, RAB3GAP1, PTGS2, COX4I1, GMPS, NAT10, CBX3, SLC7A1, STT3B, RPS28, RPS3, SERPINB1, FN1, EFHD2, FAM162A, DCTN1, AKAP12, ATP2B4, SUMO1, ABCD3, CD59, SRI, LTF, TXNRD1, BAG2, NOP14, DYNLRB1, CDH1, SACK1H, NDUFAF3, CLIC4, GRSF1, RBP1, GTF2F2, SF3B5, PRRC2C, GPHN, POP1, PGRMC1, LAMP1, IARS2, FMR1, HSD17B12, HEBP1, SEC23IP, AIMP1, POLDIP2, COPS5, PSAT1, RELA, NID1, GFM1, EHD4, PFAS, PDLIM5, SPTAN1, RAB1A, SLC25A5, NUP58, APRT, DUT, PLS1, CTNND1, FEN1, NOP9, ABCC1, SPAG9, CORO1A, GID8, NDUFAF2, MRE11, HIBCH, RTCB, VARS1, KRT16, IDH1, MCM3, TGFBI, ST13, YAP1, PSPH, IPO7, VPS25, APMAP, PLD3, NAPA, RPLP0, NOP16, DNAJA1, H1-4, FKBP8, GATAD2B, SQOR, EIF2S3, PHB2, DNAJC7, GANAB, ACTG1, DSC3, DLST, CP, NPM1, NRBP1, BCCIP, TMSB4X, ANXA1, CAPRIN1, VASP, COX5A, DNPH1, RPL24, BLVRA, LSM4, SH3KBP1, PUS7, COPG1, RNF213, DNM2, SRPK1, BAG5, DSP, EIF3L, NUP88, ETFA, PHPT1, TRMT112, NUCB2, NPC2, NAA50, C3, RETSAT, DAP3, CAMK2D, PFDN1, PSMD7, SYNCRIP, SAE1, S100A11, GMPPA, ZYX, B2M, MAOA, OGFR, ALDH1A1, NUP98, CUL4B, HEATR1, PSMB4, TWF1, IMMT, GSR, GNL3, TPD52, SEC61B, COX7A2, PON2, BOLA2, RPS8, RECQL, PTK7, DDX47, LETM1, PRKRA, ZC3HAV1, WDR77, LAMA3, RAI14, ITGB1, CDK11B, CNOT12, EIF3G, ATP6V1C1, NIPSNAP2, HSP90AB1, CUL4A, SLC4A1, CRAT, BCAT2, NASP, PSMC5, CDC42BPB, NOP56, PPIE, RCN1, HNRNPA1, NEDD4, SLC4A7, MEMO1, CISD1, LMNB1, IGL, TCOF1, ADAR, AK2, LARP4B, SNRNP40, PTGR1, CRIP1, ATAD3A, RALY, NSFL1C, PITPNA, AGPS, AGR2, LUM, EMC2, EML2, UBE2M, SGPL1, STAT1, PPP1R12A, RPL38, CDK1, CD2AP, SNRPF, AGRN, CAP1, SBDS, CANX, RPS23, NUTF2, EHD1, SCAMP3, TBL2, SCAF4, PSMG2, NOSIP, RPL36, DDX10, PLEC, TM9SF2, S100A16, TTR, SLC25A3, PEPD, MYO1B, EEF1B2, KDM1A, PAPOLA, CNBP, PRDX3, SLC39A7, NUP50, VRK1, FASN, RRS1, DKC1, RRM1, DDX18, PGM2, SUN2, RPL5, ACSL3, AP2B1, ABCF1, SLIRP, COPS3, PDCD4, ARPC1B, CALM1, SYAP1, RBBP4, HNRNPA0, SLC38A2, LRP1, THOC1, TXNDC17, F2, AGL, SCAMP1, PUM3, TIMM9, SULT1A3, TRIP12, LDHB, AP2A2, MRPL19, SCP2, PNPO, SYPL1, CLPTM1, GSS, MXRA7, PRDX6, TRMT1L, RPL35A, RAB31, MCM4, CAB39, UCHL5, DCAF13, REXO2, NMT1, SERPINH1, SPCS3, DDX17, PYCR1, MRPL28, LYAR, SNX2, DIS3, FHL2, NME3, UGDH, CERS2, TACSTD2, BCAS2, GNL1, TUBG1, EIF5A, NDUFS8, NDUFS3, ERGIC1, AMPD2, DHX16, ATP6V1B2, SCAMP2, UTP4, LCP1, PTPN12, ATP5MG, ACTN4, PYCARD, SNW1, PQBP1, PPID, PDAP1, PPP1CC, TRA2A, SRRM1, COPZ1, CFB, IRF2BP2, GSPT1, UBXN7, GFPT1, MYH9, ATP5MK, PSME3, CEBPZ, ITGB2, PRKAR2A, UBE2V1, PRKAA1, DDX3X, COPG2, MPHOSPH10, TSR1, KARS1, UFSP2, UTP15, LIN7C, DDX27, POLR2E, DBN1, NECTIN2, FARSB, CNN3, NES, ARFGAP1, PABPC1, EIF4E, RPS11, NIPSNAP3A, SEPHS1, RAB3GAP2, PPIA, RPL7, NSF, RIC8A, PDS5B, ITIH2, CPSF1, PPP5C, RPL32, EXOSC9, RAB14, ACTL6A, LEMD3, PEBP1, TUBA4A, HDAC2, RBM42, CLINT1, COX5B, PNP, MANF, RNH1, ERLIN2, HMGB3, SH3BGRL, DERL1, GLB1, ATP6V1E1, EIF2B1, NUP214, PRDX5, VAC14, EIF3B, ENAH, CHP1, PLG, TPP2, MSH6, NDUFA5, HMGB2, S100A13, ACOT7, MTA1, DYSF, S100A6, EEF1A2, POLR2A, ISOC1, DCXR, SKIC8, SF3B2, LRRC47, RBM4, ETFB, POR, MVP, NOMO2, ATXN2L, ATP5PD, PFDN2, CCAR1, MGST1, FUBP1, NID2, RPL19, GPD2, PMM2, MNDA, STAM, PDCD6, PPP2CA, COL6A1, ADSL, TF, UMPS, HNRNPK, PPME1, NUDCD1, WDR46, MRTO4, ACOX1, DNAJB1, EXOSC7, DCPH1, ZPR1, TTLL12, SUCLG1, KRT17, ENSA, CARM1, S100A8, UROD, EIF4A3, MKI67, DDX1, GCLM, DDX54, PYGL, EXOSC5, MBOAT7, SNX3, DPP3, FGB, DARS1, ACOT1, H1-10, FAM120A, TFG, HSPA9, SLC30A7, L3HYPDH, SRP19, SLC25A24, CTSC, TIMM13, BZW1, RHOA, APOL2, NACA, TMEM205, LRRC59, CORO1C, TIPRL, CPSF7, NUP107, PSMA6, NIT2, TIMM50, RPS7, KLC1, SF3A3, CALR, CMPK1, RIF1, RBBP7, SLC25A12, EEF1G, FASTKD2, HLA-A, ATP13A1, TBCA, MTHFD2, NARS1, LASP1, EEF1E1, CKMT1A, SRPRB, HSPBP1, TALDO1, MIA3, EHD2, BANF1, ADSS2, CZIB, WDR18, ELAVL1, GTF2I, FXR2, LIMA1, NXN, PPL, PDLIM7, MESD, TOM1, SET, RPS9, TWF2, SEH1L, YBX1, MRPS7, UBA6, NAA15, FTH1, ECHDC1, MLEC, DIAPH1, PDP1, PRPF40A, ATP5F1D, NUP93, CTBP1, UPF1, L2HGDH, HACD3, RPS27A, ERO1A, TES, ACAA1, PRDX1, HP, PDCD11, DDT, NAMPT, WDHD1, G6PD, SEC63, DNAAF5, HNRNPUL2, HACL2, RANGAP1, RPL8, U2SURP, MRPS34, CCT8, UBE2K, CLTB, MELTF, UCHL3, ACAA2, NOL11, MAP2K2, MCMBP, RPS26, CAT, ADK, STAU1, RAD23B, CORO1B, RPL17, KRT2, TPR, CHORDC1, CISD2, SHMT1, SARS2, DHRS7, REEP5, SF3A2, USP9X, PRPF8, SFXN1, PSMD12, CSTF3, GPS1, NUP62, THOC2, ALDH7A1, HYOU1, RPL37A, SH3BGRL3, ARF6, SUN1, TM9SF3, GATD3, LTA4H, CPSF6, SRP72, LAMB2, ALDH1A3, SNX12, ICAM1, SCRN1, HBA2, HMGCS1, DIABLO, MRPL44, PSMB1, LARP1, TOMM40, MCCC1, TAPBP, TSLIG3A, SPART, CUL2, ATP6V1G1, SQSTM1, NOP2, EPRS1, PPM1G, RRP9, KRT1, MACROH2A2, DSTN, KRT13, COL1A2, VAPA, BCAM, EEF1A1, HSPB1, CKAP5, GRB2, ABHD10, PSMA2, CMBL, DYNC1LI2, AP2A1, PSMA4, GOLM1, WDR5, TUBB4A, KCNAB2, ALDH18A1, TOLLIP, NCBP1, ZW10, GOLT1B, IAH1, PAICS, EIF3C, API5, VIM, NOP58, GTPBP1, NUDT5, CAD, GAR1, G3BP2, QKI, ATP6V1H, KRT6B, CBX5, MAN2A1, HSPE1, ABHD14B, HP1BP3, GNA13, RACK1, GFPT2, EBNA1BP2, UGP2, SNRPA1, PTPA, CLPB, GNAS, EEA1, OCIAD1, YLPM1, PFN1, NOLC1, UFM1, TPBG, EIF5, ACTR3, XPOT, NUDC, NTPCR, GGH, AK3, CCT3, YBX3, CAND1, HADHA, TOMM22, MAP1S, CLPTM1L, PABPC4, RAC1, PGD, PDIA4, HBD, PARK7, FDPS, GART, ARF4, FKBP10, NPEPPS, ANP32A, AHSA1, RPS24, AIFM1, PSMF1, ATP2B1, CLTC, CS, RRAS2, PTPN6, CTSA, ATP1A1, OSTF1, FAF1, PTBP1, NPTN, PPIB, ALDH4A1, EIF3H, RBM26, SLC2A1, FERMT3, PSMB2, ALDH2, RCC1, EWSR1, FBN1, CRYZ, NT5DC1, H1-2, PGM1, FAM3C, CDIPT, ECE1, KPNA1, SHTN1, CFL1, EZR, LCN2, OXCT1, HDGFL2, SYNGR2, GSTM2, BCLAF1, EIF3D, SLC25A11, RPLP1, PSMD5, COL7A1, ACAD9, CSDE1, M6PR, DTYMK, RSL1D1, PTGES3L-AARSD1, STXBP3, THY1, GFUS, H1-0, CRABP2, PNO1, AGTRAP, ERH, WARS1, KRT19, HSPA4, SDHB, MRPL37, MAP1B, CTNNA1, C4B, VDAC2, HSPA8, VDAC1, ILK, ATOX1, VAT1, NDUFB1, NOC4L, CLUH, PMPCA, KCTD12, CSNK2B, TRAM1, RPS4X, SLC16A3, UQCRC1, TKT, HNRNPH1, LMNA, ANXA6, RFC5, HARS1, RPL35, FBLN2, MRPS27, VAMP3, RPS18, CHCHD2, TMEM245, COPB1, MTA2, NNT, SUPV3L1, GSTM4, C1QB, GSDME, PPT1, HDLBP, TRIP6, NDUFV2, ADH5, HSPA4L, LAMB1, NFS1, EXOC4, FLII, RAB5C, ESD, PAFAH1B1, EMC1, PRPSAP1, COTL1, GC, DDOST, RAN, STXBP2, RPS29, HSPA5, SF3B4, FUBP3, LAD1, PLRG1, COPS8, RPL27, HAT1, EEF2, SMPD4, UBAP2L, HLA-C, FLNA, TMED7, EIF2AK2, PGLS, CAVIN2, AIP, PAPSS1, TFAM, EFTUD2, TUBB6, CACYBP, TBCB, GCN1, PDIA3, RING1, MDH1, MCM7, PSMD9, HSPA1A, HNRNPDL, SUPT5H, HNRNPM, DYNC1I2, APCS, MT-CO2, LRPAP1, PPP2R5E, PSMD14, CSTF1, TOMM70, GNG12, PSMG1, SRSF5, HMGN1, PREP, SLC44A1, SERPINA1, MBNL1, PDHA1, ALDH3A2, NPLOC4, HMBS, DNM1L, MECP2, POSTN, XRCC5, FGA, YWHAE, ZNF207, TP53BP1, AHCYL1, ATG3, NUCB1, MAVS, VPS4B, EPS8L2, TOR1AIP1, SUCLG2, PSMB9, THUMPD1, PGM3, STIP1, CLNS1A, QDPR, RDH11, NHERF1, CDKN2A, WDR36, PSMB8, NDUFA9, NIT1, RAC2, ACTN1, PPP1R7, SERPING1, LAP3, S100A12, NUP37, PDE12, PSMD4, PRPF31, TIMM8A, RPS10, SPATS2L, SKIC3, RPF2, PFKP, MTCH2, RPLP2, CDC5L, STOML2, PAFAH1B3, BCAT1, PAK1IP1, CUL1, KYNU, DNAJC5, HK2, TAP1, CELF1, HINT1, H2BC21, GBE1, BCS1L, RPL7A, TUBA1C, UBQLN2, IDE, SLC7A5, PSMA1, RHOG, CT45A3, NUP155, CLASP1, MMS19, A1BG, GYG1, OAS3, CIAO2B, JPT1, MRPL23, GNAI3, RUVBL1, ACTC1, KRT14, SIN3A, WDR43, ACOT13, BAZ1B, MAGED2, PFDN4, RPS19, PSMC3, DFFA, RPL10, RAVER1, ARF1, SSRP1, RARS1, FLOT2, MTAP, AP3D1, EMD, IK, FBLN1, SCARB2, CTNNB1, CPT1A, PITRM1, UBA5, ADI1, PSMB10, PRMT1, CYRIB, TACO1, PAWR, GMPR2, PARP1, OSGEP, UQCRFS1, TMX3, RPS14, RPP30, GYS1, DHX15, TAGLN2, SF3B3, PLIN3, MTX2, SERPINB6, ADPRS, DCN, THYN1, UBA3, SNRNP200, EXOSC10, EXOSC2, VCL, SH3GL1, COL1A1, SULT1A1, LYPLA2, LGMN, DSG3, KPNB1, ZNF326, RPL26, EDC4, ABCE1, TBL1XR1, FKBP1A, FAHD1, WASHC5, IFI16, SLC25A6, DNAJC11, CMAS, LAMP2, CUL3, U2AF1, NR3C1, AP2M1, HNRNPU, FTSJ3, CNPY2, CSNK2A2, PACSIN2, PRP4K, GNS, ADPGK, TECR, NUP188, CRIP2, PPP1R8, DNAJC8, FGG, RABGGTA, ITGB5, TARDBP, NUCLEOLIN, SAFB, AK1, FIS1, SERPINF1, KRT10, F13A1, GNA11, NDUFV1, CCDC47, NHLRC2, PHGDH, CAVIN1, SLTM, CAV1, SMC4, ANXA2, RPL12, USP10, HTATIP2, NAE1, SRSF11, HTRA2, GAPVD1, GNPDA1, CFAP20, DBI, NXF1, ADAM10, APOA2, RPL6, LRBA, ARL8B, RAB21, ACADM, EIF3F, CALU, NUP133, ANXA8L1, TNPO3, NCAPG, DHRS4, DCTN2, MAGEA4, HNRNPR, SPCS2, MRPS23, MAPK3, VPS29, EPB41L3, LONP1, SEC24A, RRP1, PRDX4, SPTLC1

Column: EMMM-10-e8428-s004.xlsx-B_-_CRISPR-Gene_Name
Caption: empirical Bayes method with a linear regression model (Figs 3A and EV2A, and EV3A, **Dataset EV3**)  Dataset EV3  Click here for additional data file
Genes (504): RMDN3, SEC61A1, DSP, SEC24D, EIF2B4, ILF2, MATR3, CD2AP, RPS14, SERPINA1, RPL31, BCAM, RIF1, ATP5F1D, COPE, PLS1, RPN2, DHRS7, NSF, RPS23, PTPN12, RPS6KA3, SRRM2, HEXB, ACOT13, CYRIB, LAMA5, PDIA6, RPL23, HMGCL, ADRM1, GYS1, WASHC5, SERPINB5, PSAP, GPX1, CMBL, YWHAH, PNPO, CNDP2, RBM14, RPAP3, DNAJC9, CYB5R3, SCP2, GEMIN5, DDT, LPP, AHCYL1, SLC3A2, DUT, LAMP2, FAM3C, RPL35A, TMED9, CLTB, SFN, TARS1, ADI1, PCK2, SYAP1, GFPT1, PPP6R3, COMMD9, CISD2, RANGAP1, PPIB, RPL22, GALK1, MCM4, ERP29, PAPSS2, TMED4, TAGLN2, COPA, IPO4, NANS, SERPINH1, ANXA4, RBM3, MAP1S, ANXA6, NASP, ERP44, NUTF2, BCAP31, VPS35, PTPA, ACIN1, PTGES3L-AARSD1, PSME3, PTPN1, RDX, HTRA2, CPSF6, OGT, RPS28, PTRHD1, KRT5, ST13, RBM8A, MYL6, H2AZ2, GC, DNAJC3, COMT, MAT2A, NDRG3, SRSF1, CUTA, S100A13, AGRN, NECTIN2, EMC1, PPP1R2, EPHX1, APMAP, HYOU1, NT5C2, STXBP3, ACOT7, SKIC2, PPP2R5E, DDX56, BUB3, CSRP1, GSS, CPT2, MCM6, BPNT2, PFN1, KHDRBS1, SUCLG1, UQCRC1, HNRNPM, FAM107B, DDX5, TM9SF4, H6PD, H1-5, NPC2, HNRNPA1, SERPINB6, SNRPG, BROX, PKP3, MYH10, IFT25, C12orf57, GLB1, SAMM50, MCCC1, NNT, ILF3, VPS26A, CNN3, LACTB2, CALML3, NACA, C11orf58, ACO1, NDUFB1, WDR1, PDIA3, HNRNPC, UFM1, ITGA6, HIBADH, TST, RABGGTA, PLOD1, GNPDA1, CTSA, AP1B1, CTSD, VAT1, SNRPB, ACP1, MCM7, NIPSNAP2, ERLIN2, SLC7A5, HSD17B11, PREP, HNRNPH3, PURA, SELENBP1, EIF2B5, CDV3, ARPC2, SRSF3, SFPQ, ACOT1, ALDH4A1, TF, FTH1, RHOA, ACAA1, GNB2, FAM162A, ABRACL, ARCN1, MRPS22, S100A16, PPID, HNRNPA2B1, SARNP, SNRPD3, RPS21, PRP4K, MOGS, MANF, RPN1, RPL10, SPCS3, NUCKS1, EXOSC2, AKR7A2, RPL19, AKAP12, SEC22B, P4HB, SSR3, SNX2, PRKRA, STXBP2, TRAP1, TIMM13, EML2, PCYOX1, HNRNPK, SSB, HNRNPH1, STT3A, STT3B, H2BC21, ARPC5, LZIC, BTF3L4, SNRPD2, EEF1D, RPS25, PDHA1, IQGAP2, TIAL1, ZNF207, LRPAP1, POGLUT3, PTMA, TMED10, ARPC4-TTLL3, CD81, FABP5, PGK1, AARS1, DDX46, GOLM1, SERBP1, NUDC, TRIM25, GMPPA, RAB5C, PCCB, SNRPF, CPPED1, MACROH2A1, ATP2B1, TRAM1, TUBB4B, KRT19, COPS8, YKT6, AATF, PLD3, SON, LGALS7, UBE2N, SCARB2, MVD, TSLIG3A, P4HA1, EIF2B1, MRPL28, PDPR, HBS1L, RBBP7, ZPR1, EIF3B, GORASP2, CD99, SUCLG2, OPA1, DLG1, PAFAH1B1, HINT2, CLIC4, PSMD10, COPB2, GDI1, ADPGK, PRDX6, TAGLN, DNAJB11, AP2S1, DDX21, AP3D1, RAD21, BID, CKAP4, VDAC3, UFL1, THYN1, DPYSL3, DYNC1I2, RNPS1, CLTC, CDC42, XPOT, TRIP10, KRT6B, SLC25A11, EIF4A3, TLN1, LMNA, DHRS4, ACADSB, RTRAF, HSPA5, RBM39, LARP4B, TM9SF3, FLNB, DSG2, ADSL, MRPL9, RPS7, NPM1, AHNAK, MRPL53, PRPS2, CYB5A, SRPRB, GATD3, TXNDC5, FAU, MCM3, PFKL, RAB34, APP, UGP2, SEC31A, CZIB, DDX41, FTL, ZNF185, ACTR2, SNX1, UQCRFS1, APOE, ATP1B1, SRPRA, SEC61B, NAXE, LYPLAL1, EIF3E, FEN1, LGALS3BP, ACAT1, LEMD2, PDXK, MIX23, DHX15, MTX2, FERMT2, CAD, RAB1A, TPI1, GBE1, RING1, TPM2, NAGK, SFTPB, ABHD14B, EIF1, ME2, PFDN5, EIF2B2, NDUFB4, DDAH1, ACTR1B, NCEH1, IKBIP, SF3A1, ENOPH1, ARF1, RCN1, HNRNPAB, CALU, TBCA, LYPLA1, RPS4X, TKFC, PNPT1, EIF4A2, DUSP3, AK4, PDIA4, RAB3GAP2, COPB1, HEXA, GFPT2, HNRNPA0, CLTA, TJP1, SRSF2, RPL34, DDRGK1, FUBP1, IDH1, G3BP1, SRP72, MDH1, RRM1, SURF4, YWHAG, TMEM205, PMM2, CMAS, CORO1B, MECP2, MYDGF, HMBS, BLMH, M6PR, PEPD, FUBP3, NIPSNAP1, ITGB4, RHEB, DPM1, BAX, USO1, SEL1L, LAP3, ARL1, TPD52, RRBP1, DNAJC13, EXOC4, EML4, PARVA, SGPL1, SACK1H, LSM4, CAP2, BKGD, SLC25A1, NRBP1, LMAN1, EIF4E, YWHAB, ARPC1B, SRSF6, EPB41L2, RBMX, SH3BGRL, SEC23A, PGAM1, ASAH1, SWAP70, DDB1, PRKAR1A, COPG1, MPST, ENO2, UGGT1, DAD1, RCL1, TMED2, TPM1, TGM2, TNPO3, PAK1IP1, PGM3, DSC3, GSTP1, CPSF2, AP1M1, FKBP1A, BPNT1, RPL26, TMEM214, HMGCS1, SPR, PAIP1, REEP5, PRKAA1, CTTN, FLOT1, EEF1E1, AP2B1, CALB2, ERLIN1, CRIP1

Column: EMMM-10-e8428-s004.xlsx-C_-_Top10_upregulated_HNSCC-Gene_Name
Caption: empirical Bayes method with a linear regression model (Figs 3A and EV2A, and EV3A, **Dataset EV3**)  Dataset EV3  Click here for additional data file
Genes (10): DUT, CRIP1, HNRNPA0, G3BP1, LMNA, SNRPF, DSP, SRRM2, SRSF6, RPS23

Column: EMMM-10-e8428-s004.xlsx-D_-_Top10_upregulated_in_SQCLC-Gene_Name
Caption: empirical Bayes method with a linear regression model (Figs 3A and EV2A, and EV3A, **Dataset EV3**)  Dataset EV3  Click here for additional data file
Genes (10): EML4, HSD17B11, DNAJB11, GFPT1, PDIA6, UGGT1, TGM2, FTL, GPX1, CSRP1
